Paper: PMC9270439
Source: Rummagene, which extracts columns of genes from supplementary tables. Genes are given as human symbols even where the study used another organism, and not in the table's order.

Column: 41598_2022_15329_MOESM13_ESM.xls-Supplementtary_Table_S14_H_sapiens_biological_process-Unnamed_1
Caption: Supplementary Table S13
Genes (2494): A1CF, AADACL4, AAMP, ABCA3, ABCA7, ABCB5, ABCB9, ABCC2, ABCC6, ABCD4, ABCG8, ABHD11, ABHD12, ABHD13, ABHD17C, ABI1, ABI2, ABI3, ABTB2, ACAA2, ACAD10, ACAD11, ACAD9, ACADS, ACADVL, ACBD5, ACCS, ACE2, ACER2, ACER3, ACLY, ACO1, ACOT8, ACP3, ACSF3, ACTL8, ADA2, ADAM21, ADAM30, ADAM9, ADAMTS14, ADAMTS6, ADAMTSL5, ADAP1, ADAT2, ADCY1, ADCY6, ADGRF3, ADGRF5, ADGRG4, ADGRL2, ADGRL3, ADGRV1, ADH1A, ADH1B, ADH5, ADIPOR2, ADM, ADM5, ADORA2B, ADPRHL1, ADSS2, AFAP1L2, AFF1, AFF2, AGAP9, AGBL3, AGPAT4, AGPAT5, AHRR, AHSA1, AIDA, AIRE, AJUBA, AK6, AKAP5, AKR1B1, AKT1, ALDH16A1, ALDH18A1, ALDH2, ALDH3A1, ALDH3B1, ALDOC, ALG13, ALKBH5, ALOX15, ALOX15B, ALOX5AP, AMBRA1, AMDHD1, AMDHD2, AMER1, AMN1, AMOTL1, AMPD1, AMPD2, AMY1B, AMY2B, ANAPC10, ANAPC15, ANAPC5, ANGEL2, ANGPTL4, ANKAR, ANKFY1, ANKRD11, ANKRD12, ANKRD26, ANKRD29, ANKRD30A, ANKRD33B, ANKRD35, ANKRD49, ANKS1A, ANKZF1, ANO10, AOAH, AOX1, AP1B1, AP2M1, AP3M2, APBA3, APEX1, APLF, APLP1, APOBEC3A, APOBEC3C, APOC2, APOD, APOF, APOH, APOO, APPL2, AQP7, AQP8, AQR, ARF3, ARF6, ARG1, ARGFX, ARHGAP11A, ARHGAP26, ARHGAP27, ARHGAP44, ARHGDIB, ARHGEF10, ARHGEF17, ARHGEF18, ARHGEF25, ARHGEF38, ARHGEF5, ARID4A, ARL4A, ARL5B, ARL8A, ARMC2, ARMH4, ARPC2, ARPC4, ARRB1, ARRDC3, ART5, ASB6, ASCL5, ASH1L, ASIC2, ASIC5, ASMTL, ASNSD1, ASPA, ASPG, ASPM, ASPRV1, ASXL1, ASZ1, ATAD1, ATAD3B, ATF4, ATF6, ATG16L1, ATG4C, ATG4D, ATG9A, ATG9B, ATP11B, ATP11C, ATP12A, ATP13A2, ATP13A3, ATP1B2, ATP2B4, ATP4A, ATP4B, ATP5ME, ATP5MF-PTCD1, ATP5PF, ATP5PO, ATP6AP2, ATP6V0A4, ATP6V0D1, ATP6V1G2, ATP6V1G3, ATR, ATXN2L, ATXN3, ATXN3L, AXDND1, B2M, B4GALT5, B4GALT6, BABAM2, BAG3, BARD1, BATF3, BAZ2A, BBS10, BBS4, BCAN, BCKDHA, BCL11A, BCL2L15, BCLAF1, BCOR, BECN1, BEND4, BICC1, BLOC1S3, BLOC1S5, BMAL2, BMF, BMI1, BNC1, BORCS6, BPNT1, BRICD5, BRINP1, BRINP2, BRPF1, BRS3, BRWD1, BSDC1, BSG, BST1, BST2, BTAF1, BTBD6, BTBD9, BTF3, BTG3, BTG4, BTN1A1, BTN2A1, BTN3A2, BTNL3, BTNL9, BUB3, BUD13, BUD31, C10orf105, C11orf21, C11orf65, C12orf42, C14orf132, C15orf62, C16orf95, C19orf38, C19orf67, C1QB, C1QC, C1orf105, C1orf116, C1orf141, C1orf21, C1orf216, C1orf226, C20orf203, C21orf140, C21orf58, C22orf15, C22orf42, C2CD4B, C2orf78, C3orf62, C3orf70, C4B, C4orf51, C5AR1, C5orf58, C5orf63, C6orf132, C9, C9orf78, CA12, CA5B, CAAP1, CABLES1, CABLES2, CADM1, CADM3, CAGE1, CALCR, CALM1, CALML3, CALML5, CALML6, CAMK2B, CANX, CAPN6, CAPRIN1, CAPSL, CARF, CASP3, CASS4, CAST, CASTOR1, CATSPER2, CATSPERE, CBLC, CBLN3, CC2D1B, CCAR2, CCDC112, CCDC12, CCDC137, CCDC181, CCDC186, CCDC196, CCDC198, CCDC28B, CCDC43, CCDC7, CCDC70, CCDC86, CCDC88B, CCDC97, CCKBR, CCN3, CCNC, CCND1, CCNI, CCS, CCT4, CCT6A, CCT6B, CD109, CD180, CD248, CD34, CD44, CD7, CD70, CD83, CD84, CDADC1, CDC25C, CDC27, CDC42EP4, CDC42SE2, CDC45, CDCA7L, CDH15, CDH18, CDH9, CDHR3, CDIPT, CDK16, CDK2, CDK3, CDK9, CDKL4, CDKN3, CDRT15, CELA1, CELA3A, CEMP1, CENPK, CENPVL2, CEP170B, CEP350, CERS2, CES5A, CFAP300, CFB, CFD, CFL1, CFL2, CFP, CFTR, CHAD, CHAMP1, CHCHD2, CHCHD7, CHD5, CHD7, CHD8, CHD9NB, CHIC2, CHKB, CHML, CHMP1B, CHP2, CHPT1, CHRAC1, CHRM3, CHRNA3, CHRNA7, CHRNB2, CHRNB4, CHST15, CHST8, CIB3, CIC, CIITA, CIMIP2C, CIT, CKAP5, CLBA1, CLDN2, CLDN25, CLDN5, CLEC2L, CLIC6, CLIP3, CLK3, CLTC, CLUL1, CLVS2, CMPK2, CMSS1, CMTM6, CNBD2, CNGB1, CNN2, CNOT1, CNOT10, CNOT7, CNPY2, CNRIP1, CNTN3, COL15A1, COL4A3, COL5A1, COL8A2, COLEC11, COMMD9, COMTD1, COPB2, COPS3, COQ10B, COQ6, COQ8A, COX11, COX6B2, CPEB1, CPLX2, CPLX3, CPN2, CPNE8, CPSF6, CR2, CRACR2B, CRK, CRKL, CRX, CRYBG3, CSF2RB, CSNK1D, CSRP1, CT45A1, CT83, CTAG2, CTBP1, CTC1, CTDP1, CTSH, CTSK, CTSL, CTSO, CTSS, CUBN, CWC15, CWF19L1, CXCL1, CXCL5, CXCR2, CXCR3, CXCR6, CYB561, CYB561A3, CYCS, CYP4A22, CYP4F12, CYP4V2, CYP8B1, CYTH4, CZIB, DACT1, DACT3, DAG1, DAGLA, DAPK3, DBP, DCAF1, DCAF12L2, DCAF4L2, DCAF6, DCAF8, DCBLD2, DCHS1, DCHS2, DCP1A, DCUN1D3, DCUN1D5, DDIAS, DDIT3, DDN, DDX23, DDX39A, DDX4, DDX42, DDX50, DEFB130B, DEFB131A, DEFB131B, DEFB135, DENND11, DENND1C, DENND5B, DGAT2, DGCR2, DGKG, DHFR, DHRS11, DHRS7C, DHX30, DHX34, DHX58, DISP2, DKK1, DLC1, DLGAP4, DLX4, DMP1, DNAAF3, DNAAF5, DNAH5, DNAJC22, DNAJC24, DNAJC30, DNAL4, DNHD1, DNM2, DNMBP, DNMT3A, DOLPP1, DORIP1, DPH2, DPH6, DPP8, DR1, DRC1, DRC10, DRD4, DRD5, DRG1, DRG2, DRICH1, DSCAM, DSG1, DSG3, DTD1, DTNBP1, DTWD1, DTX3, DUS1L, DUSP16, DUSP19, DUSP29, DUSP6, DXO, DYDC2, DYNC1H1, DYNLT4, DYRK3, E2F7, EAF1, ECE2, ECI2, EDEM2, EEF2, EEPD1, EFL1, EFNA1, EFNA3, EFR3A, EFR3B, EGFL6, EGLN2, EHD1, EHHADH, EIF1, EIF1AY, EIF2AK3, EIF2D, EIF3B, EIF3G, EIF4E3, EIF4G3, EIF5A, EIF5AL1, EIPR1, ELAC2, ELAPOR1, ELAPOR2, ELF2, ELF5, ELMO1, ELOA2, ELP2, EMC9, EMID1, EMILIN3, EMSY, EMX1, ENAM, ENDOV, ENKD1, ENPP5, ENSA, ENTR1, EPB41, EPB41L5, EPC2, EPHB1, EPHX2, EPS8L1, EPS8L2, ERCC3, EREG, ERFL, ERG, ERICH6, ERICH6B, ERLIN1, ERN1, ESF1, ESM1, ESR2, ESYT2, ETF1, ETS1, EVI5, EVX2, EXOC3L4, EXOG, EXOSC10, EXOSC4, EXOSC8, F10, F11, F12, F13A1, F3, FAAP20, FABP7, FAM114A1, FAM131B, FAM151B, FAM162B, FAM171A1, FAM204A, FAM216A, FAM216B, FAM221A, FAM222A, FAM228A, FAM240B, FAM3A, FAM43A, FAM47E, FAM50B, FAM78B, FAM86B1, FAM89A, FAM8A1, FAM9B, FANCL, FAP, FARP1, FASLG, FASTK, FASTKD5, FBXL15, FBXL2, FBXO22, FBXO40, FBXO9, FBXW12, FCGR2B, FDX2, FEN1, FER, FERMT1, FES, FETUB, FFAR4, FGB, FGF10, FGF18, FGF22, FGF23, FGFR3, FGFR4, FHIP2B, FIG4, FILIP1L, FKBP10, FKBP11, FKBP3, FLCN, FLI1, FLNC, FLT1, FLVCR2, FMNL3, FMO3, FMR1NB, FNDC10, FNDC11, FOLR2, FOXB2, FOXC1, FOXD4L3, FOXH1, FOXK2, FOXL1, FOXL2NB, FOXP2, FPGS, FREM3, FRMD4B, FRYL, FTMT, FUCA2, FXR2, FXYD7, FYB1, FYCO1, FYTTD1, FZD2, G2E3, G6PC3, GAB1, GAB2, GABRA2, GABRB1, GADD45A, GADL1, GAL, GAL3ST1, GALK2, GALNT16, GAN, GAREM1, GAS2L2, GAS2L3, GASK1B, GATA6, GATC, GBGT1, GBP1, GBP5, GCA, GCK, GCNT7, GDNF, GET1-SH3BGR, GFAP, GFI1, GFM2, GFPT2, GFY, GGA1, GGCT, GGTLC3, GHITM, GHRL, GIMD1, GINS3, GJC1, GK3, GLB1L, GLI4, GLRA1, GLRA3, GLRB, GLT8D1, GMEB2, GMPPB, GNAL, GNB1, GNG4, GOLGA6D, GOLGA6L7, GOLGA7, GOLGA8A, GOLGA8F, GOLGA8N, GOLGA8Q, GOLGA8R, GOLGA8T, GOLGB1, GOLM2, GPA33, GPATCH1, GPATCH2, GPATCH8, GPBP1L1, GPIHBP1, GPM6B, GPN3, GPR107, GPR132, GPR143, GPR156, GPR176, GPR26, GPR50, GPR61, GPR68, GPRC5D, GPRC6A, GPRIN1, GPRIN3, GRAMD1C, GRAMD2A, GRAP, GRIN1, GRK6, GRN, GRSF1, GSC, GSC2, GSG1L2, GSKIP, GSN, GSTA2, GSTO1, GSTO2, GSX2, GTF2E1, GTF2F2, GTF2IRD2, GTF2IRD2B, GTF3C5, GTPBP2, GTSF1, GTSF1L, GUSB, GYPE, GYS1, GZMK, H1-4, H2AB2, H2AC17, H2AC25, H2AZ1, H2BC4, H2BC6, H2BK1, H2BW1, H3C15, H4C2, H4C6, HACD4, HADH, HASPIN, HAUS5, HCAR2, HCFC1, HCK, HCRT, HDAC1, HDAC11, HDAC5, HDDC2, HDGF, HDGFL2, HDHD3, HDIP1, HEATR1, HEATR3, HELB, HELT, HEPH, HERC6, HES4, HEY2, HFE, HHEX, HIKESHI, HIP1, HIP1R, HLA-DMA, HLA-DPA1, HLA-DQA1, HLA-DQB2, HLA-DRA, HLA-DRB5, HMGN1, HMX1, HNF1A, HNRNPA0, HNRNPA3, HNRNPD, HNRNPUL1, HNRNPUL2, HOMER2, HOOK1, HORMAD2, HOXA5, HOXC8, HPR, HPS4, HRK, HS1BP3, HS3ST6, HSD11B1, HSD17B11, HSD17B2, HSD17B8, HSD3B2, HSF2BP, HSPA14, HSPA4, HSPA6, HSPB3, HSPBAP1, HTR1B, HTR1D, HTR2B, HTR2C, HTR4, HUS1, HYAL3, HYAL4, HYPK, IARS2, IBTK, IDO2, IER2, IER5L, IFIT1B, IFIT2, IFNA13, IFNA16, IFNA2, IFNA21, IFNA7, IFNA8, IFNAR1, IFT122, IFT70B, IGBP1, IGDCC4, IGFBP2, IGFBP5, IGFBP7, IGIP, IGSF9B, IKZF2, IL10RB, IL13, IL13RA1, IL15RA, IL18, IL20RB, IL22RA2, IL23A, IL27, IL33, ILRUN, IMPG1, INAVA, INHBA, INHBC, INHBE, INO80C, INPP5E, INSL3, INSL4, IPO13, IQCB1, IQCF2, IQCF5, IQCK, IRAK1BP1, IRAK2, IRF7, ISL2, ISM1, ISM2, ITGA1, ITGA8, ITGAX, ITGB1, ITGB3, ITIH3, ITM2B, ITPK1, ITPRID1, ITPRIPL2, IYD, JADE2, JAK1, JAM2, JMJD4, JMY, JOSD1, JPH2, JPT2, KANSL3, KANTR, KATNB1, KAZALD1, KBTBD8, KCMF1, KCNA4, KCNE5, KCNG3, KCNH3, KCNH4, KCNIP4, KCNJ15, KCNK4, KCNK9, KCNN2, KCNS2, KCTD15, KCTD17, KCTD6, KDM3A, KDM3B, KDM4C, KDM5D, KDSR, KHK, KIAA0408, KIAA0586, KIAA1755, KIF18A, KIF2B, KIFC2, KIFC3, KIR2DL1, KIR3DL2, KIT, KLC1, KLC4, KLF14, KLF15, KLHDC2, KLHDC9, KLHL20, KLHL28, KLHL38, KLHL5, KLHL9, KLK10, KLK11, KLK5, KLLN, KLRC3, KMT2B, KMT2C, KMT2E, KMT5C, KNL1, KRABD2, KREMEN1, KRT12, KRT17, KRT18, KRT20, KRT222, KRT23, KRT31, KRT34, KRT39, KRT74, KRT79, KRT84, KRT86, KRT9, KRTAP10-11, KRTAP10-8, KRTAP12-4, KRTAP13-1, KRTAP15-1, KRTAP16-1, KRTAP19-1, KRTAP2-3, KRTAP2-4, KRTAP20-2, KRTAP4-12, KRTAP4-4, KRTAP4-9, KRTAP5-5, KRTAP9-7, KRTAP9-9, KRTDAP, KXD1, L1CAM, L3MBTL1, LACTBL1, LAGE3, LAMA1, LAMA2, LAMA3, LAMP5, LANCL1, LAPTM4B, LBP, LCN10, LCN12, LDHAL6A, LDHAL6B, LDHD, LDLRAD2, LEAP2, LENG1, LENG9, LGALS3BP, LGALS9, LGI3, LGMN, LGR5, LGR6, LHX1, LIF, LIME1, LIMS1, LIN28B, LIN52, LIN7B, LIPC, LIPJ, LIPM, LIPN, LMNTD1, LMO3, LNX2, LOC102724428, LOC102725191, LOC107983987, LOC124902436, LOC730098, LOXL2, LPAR1, LPAR4, LPIN3, LPL, LPO, LRFN1, LRIG1, LRIT2, LRP10, LRP8, LRR1, LRRC15, LRRC19, LRRC24, LRRC37A2, LRRC3B, LRRC45, LRRC46, LRRC71, LRRN2, LSM10, LSM3, LSP1, LSS, LTBP2, LTF, LUC7L, LUZP4, LY6G5C, LY6H, LY6L, LYPLA1, LYRM9, LYSMD1, MAEL, MAFB, MAFK, MAGEA9B, MAGED2, MAGEE2, MAGI1, MALRD1, MAML1, MAN2B2, MAOA, MAOB, MAP1LC3B2, MAP3K12, MAP3K13, MAP3K15, MAP3K2, MAP3K7, MAP4K1, MAP6, MAP7D2, MAP9, MAPK11, MAPK7, MAPKAPK2, MARCHF11, MARCHF3, MAX, MBD1, MBD3L2B, MBNL2, MBTPS2, MCF2L2, MCFD2, MCHR1, MCIDAS, MCM3AP, MCM9, MCTP1, MDGA2, MDK, MDM2, MECP2, MECR, MED12, MED14, MED18, MED20, MED23, MED25, MED4, MED6, MED8, MED9, MEGF6, METRNL, METTL16, METTL18, METTL21C, MEX3A, MFAP5, MFN1, MFSD1, MGAT4A, MIA, MICB, MID2, MIF4GD, MINAR2, MINPP1, MIPOL1, MISP3, MIURF, MLC1, MMD, MMP11, MMP15, MMP17, MMP24OS, MMP9, MNMIP1, MOB3B, MOB4, MOCOS, MORN4, MOV10L1, MPC1L, MPIG6B, MPLKIP, MPPED2, MPST, MRFAP1, MRFAP1L1, MRGPRD, MRGPRX1, MRLN, MRO, MROH2B, MRPL15, MRPL16, MRPL18, MRPL24, MRPL33, MRPL35, MRPL52, MRPS18A, MRPS18C, MRPS31, MRPS6, MRTFB, MS4A12, MS4A3, MSANTD3, MSI1, MSL1, MSTO1, MTA1, MTERF3, MTFR1, MTFR1L, MTFR2, MTG2, MTHFD1, MTHFR, MTMR10, MTNR1A, MTTP, MUC12, MUC5AC, MUL1, MUSK, MUSTN1, MUTYH, MXD3, MYBL1, MYBPC1, MYCBP, MYCBP2, MYCL, MYCT1, MYEF2, MYH1, MYH13, MYH15, MYL9, MYLIP, MYLK3, MYO10, MYO18B, MYO5B, MYPOP, MYZAP, NAA35, NAB2, NACA, NACC1, NAPEPLD, NARF, NAV2, NBPF11, NBPF19, NBPF3, NBR1, NCAM2, NCAPG2, NCBP1, NCBP2AS2, NCDN, NCKAP1L, NCKIPSD, NDC1, NDE1, NDUFA3, NDUFA7, NDUFB1, NDUFB11, NDUFB3, NDUFB8, NDUFS2, NEB, NECTIN1, NECTIN2, NEDD1, NEDD4L, NEDD8-MDP1, NEGR1, NEK6, NEMP1, NENF, NEU1, NEURL2, NFASC, NFKBIL1, NFYB, NIF3L1, NIPAL3, NIPAL4, NKAIN2, NKIRAS1, NKIRAS2, NKPD1, NLGN3, NLN, NME3, NME6, NME9, NMNAT3, NOBOX, NOCT, NONO, NOP2, NOX1, NPAS3, NPIPA2, NPIPA9, NPIPB8, NPL, NPM3, NPNT, NPVF, NR2E3, NR2F6, NR4A2, NRG2, NRGN, NRIP1, NRN1, NRP1, NSG2, NSMCE3, NT5C1B-RDH14, NT5M, NTMT1, NTMT2, NTRK1, NTRK2, NUB1, NUDT11, NUDT12, NUDT6, NUMB, NUP35, NUP43, NUP62, NUPR2, NUS1, NUSAP1, NUTM2E, NXNL2, NXPH1, NXPH2, NYNRIN, OAS1, OBP2B, OGDH, OGDHL, OGFOD2, OLIG2, OMA1, OOSP1, OPA3, OPN1LW, OR10H4, OR10H5, OR10J1, OR10K1, OR10W1, OR11H4, OR14A16, OR1J2, OR1M1, OR2A14, OR2A2, OR2A4, OR2A42, OR2B6, OR2K2, OR2Y1, OR3A2, OR4C15, OR4D1, OR4D10, OR4K13, OR4L1, OR4P4, OR51B2, OR52D1, OR56A3, OR56A5, OR5A1, OR5B3, OR5D14, OR5I1, OR5M11, OR5M3, OR5T3, OR6B2, OR6K3, OR7A17, OR7A5, OR7E24, OR8A1, OR8B8, OR8G1, OR8H2, OR8I2, OR8J1, OR9G1, OR9Q2, ORC3, ORC5, OSBP, OSBPL10, OTOF, OTUD1, OTUD3, OTUD6A, OTUD7A, OTULIN, OTX1, OVOL2, OXCT2, OXT, P2RX3, P2RY13, P2RY14, P2RY2, PA2G4, PACSIN2, PAGE2, PAGE5, PAGR1, PAIP2B, PALMD, PALS1, PAM, PAQR6, PAQR9, PARD3, PARP11, PARP9, PARVG, PATL1, PATZ1, PAX9, PBOV1, PBX3, PBX4, PC, PCARE, PCDH1, PCDH15, PCDHA3, PCDHA6, PCDHA9, PCDHB10, PCDHB4, PCDHB8, PCDHGA10, PCDHGA11, PCDHGA6, PCDHGA9, PCDHGB3, PCLAF, PCLO, PCSK5, PCSK6, PCSK9, PCYOX1L, PDCD6, PDCL, PDE1A, PDE9A, PDGFA, PDGFB, PDGFD, PDXP, PDZRN4, PEF1, PELO, PENK, PEPD, PERM1, PES1, PEX10, PEX11B, PEX26, PEX3, PEX39, PFKFB2, PFKL, PFN4, PGA3, PGA4, PGAM2, PGF, PGGT1B, PHAX, PHF19, PHF20L1, PHKA2, PHKG1, PHTF2, PI3, PIBF1, PIGBOS1, PIGF, PIGO, PIGR, PIK3C2B, PIK3R1, PIK3R4, PIM3, PINK1, PINX1, PIP5KL1, PITHD1, PITPNM1, PITRM1, PIWIL1, PIWIL4, PKD1L1, PKN2, PKP2, PLA2G2F, PLA2G5, PLAC9, PLAG1, PLCB4, PLCXD1, PLCXD3, PLEC, PLEKHN1, PLGRKT, PLOD2, PLPP1, PLPP4, PLPP6, PLRG1, PLS1, PLVAP, PLXNA1, PLXNC1, PLXND1, PMEL, PMIS2, PNCK, PNMT, PNPLA8, POC1A, POC1B-GALNT4, POGLUT1, POLDIP2, POLE2, POLI, POLM, POLR1A, POLR1G, POLR2A, POLR2K, POLR2L, POLR3F, POM121C, POMGNT1, POR, POSTN, POTEM, POU2F2, POU2F3, PPAN, PPAN-P2RY11, PPARA, PPARGC1A, PPFIA4, PPFIBP1, PPFIBP2, PPID, PPIL2, PPIL4, PPIP5K2, PPM1E, PPM1K, PPP1CA, PPP1R12C, PPP1R16A, PPP1R1A, PPP1R36, PPP1R37, PPP1R9B, PPP2CA, PPP2R1B, PPP6C, PPRC1, PRAME, PRB4, PRDM13, PRDM16, PRDM9, PRDX2, PRDX4, PRELID3B, PREX1, PRG2, PRG4, PRKACA, PRKACB, PRKCZ, PRKDC, PRKN, PRMT2, PROC, PROKR1, PROSER2, PROZ, PRPF38B, PRPS1L1, PRPS2, PRR16, PRR23A, PRR23B, PRRC1, PRRX2, PRSS1, PRSS23, PRSS36, PRSS38, PRSS54, PRUNE2, PSENEN, PSG1, PSG2, PSMA3, PSMA6, PSMA7, PSMA8, PSMB5, PSMD2, PSMD4, PSMD5, PSMD6, PSME2, PTCH2, PTCHD1, PTEN, PTGER2, PTGES2, PTK2, PTK2B, PTN, PTPN5, PTPN6, PTPRF, PTPRK, PTPRN2, PTPRZ1, PURG, PUS10, PWWP2A, PWWP3A, PXDNL, PXMP4, PXN, PYCR1, PYCR3, PYGM, QRICH1, QTRT2, R3HDM2, RAB10, RAB11B, RAB1B, RAB23, RAB24, RAB2A, RAB33A, RAB35, RAB3IP, RAB4A, RAB5IF, RAB7B, RAB9B, RABAC1, RAD23B, RAD54B, RAD9B, RAI1, RALGAPA1, RAMACL, RAN, RANBP1, RANBP2, RAP1GAP2, RAPH1, RASAL1, RASAL3, RASGEF1B, RASGRP2, RASL10B, RASL12, RASSF5, RAVER1, RAX, RBBP8, RBL1, RBM14, RBM18, RBM48, RBM6, RBM7, RBMS1, RBMS2, RBMY1F, RBSN, RC3H2, RCBTB1, RCE1, RCL1, RCOR2, RDH11, RDH13, RDM1, REEP4, REG1A, REL, RELCH, RELT, RENBP, REP15, RERG, RETSAT, REXO5, RFC1, RFC2, RFNG, RFPL1, RFWD3, RGL2, RGL4, RGN, RGP1, RGS7BP, RGS8, RGS9BP, RHOT2, RHOU, RHPN2, RIIAD1, RIN3, RIOX1, RIOX2, RIPOR1, RIPPLY1, RLN1, RMC1, RMI2, RND3, RNF10, RNF111, RNF114, RNF13, RNF135, RNF144A, RNF144B, RNF166, RNF181, RNF185, RNF19B, RNF20, RNF212, RNF214, RNF223, RNF38, RNPS1, ROPN1L, RP1, RPE, RPE65, RPF2, RPL26L1, RPL35, RPL36A-HNRNPH2, RPL39, RPN1, RPP25L, RPP38, RPRD1A, RPS19, RPS24, RPS25, RPS27A, RPS6, RPS8, RPSA, RPTOR, RPUSD1, RRAGC, RRAGD, RRM2, RRP1B, RRP36, RSAD1, RSAD2, RSBN1L, RSPH14, RSPO3, RSRP1, RTBDN, RTF1, RTL5, RTN4RL1, RUNDC3B, RUSC1, RUSF1, RWDD2B, S100A1, S100A11, S100A16, S100A3, S100A6, S100A9, S1PR4, S1PR5, SALL1, SAMD9L, SAP130, SASS6, SAV1, SAXO1, SBF2, SBK3, SBNO1, SBSN, SBSPON, SCAMP5, SCARB2, SCARF1, SCARF2, SCLY, SCN8A, SCRG1, SCRT2, SCUBE3, SCYGR5, SCYGR7, SCYGR8, SDCBP, SDHB, SDHC, SDR9C7, SDS, SEC14L4, SEC22A, SEC22C, SEC24B, SELENBP1, SELENOP, SELL, SELP, SEMA3D, SEMA7A, SENP6, SEPTIN4, SEPTIN8, SERF1A, SERHL2, SERPINA10, SERPINA6, SERPINB12, SERPINB8, SERPINE1, SETBP1, SETMAR, SEZ6L2, SF3B4, SFI1, SFRP1, SFRP4, SFTPD, SGF29, SGO1, SGSM3, SH2D1A, SH3BP5, SH3KBP1, SHC1, SHOC2, SHOX, SIAH3, SIGLEC12, SIK2, SIKE1, SLA2, SLC10A1, SLC10A3, SLC11A1, SLC12A2, SLC12A3, SLC16A7, SLC17A8, SLC19A2, SLC22A14, SLC22A2, SLC22A5, SLC23A3, SLC25A1, SLC25A13, SLC25A15, SLC25A38, SLC25A41, SLC25A44, SLC25A51, SLC25A52, SLC25A6, SLC28A1, SLC29A2, SLC2A10, SLC2A8, SLC35A3, SLC35E3, SLC35E4, SLC35F6, SLC39A1, SLC39A5, SLC47A1, SLC4A2, SLC4A8, SLC51A, SLC51B, SLC52A3, SLC5A10, SLC5A11, SLC5A2, SLC6A7, SLC7A1, SLC7A10, SLC7A11, SLC7A9, SLF1, SLFN5, SLITRK1, SLITRK5, SLITRK6, SLTM, SMARCA5, SMARCD2, SMC1A, SMCO1, SMG8, SMIM10L2A, SMIM20, SMIM21, SMIM22, SMIM23, SMIM24, SMIM34, SMIM41, SMIM9, SMN1, SMPD4, SMPDL3A, SMTNL1, SMTNL2, SMYD2, SMYD5, SNTG1, SNX32, SNX33, SOAT1, SOCS3, SOCS5, SOFU1, SOHLH2, SON, SORBS3, SORD, SOSTDC1, SOWAHA, SOWAHD, SOX10, SOX18, SOX5, SOX6, SP5, SP8, SP9, SPACA9, SPAG11A, SPAG16, SPATA18, SPATA2, SPATA22, SPATA25, SPATA3, SPATA31H1, SPATA45, SPATA7, SPATA9, SPEM1, SPHKAP, SPIDR, SPINK8, SPMAP2L, SPMIP2, SPNS2, SPOCD1, SPRR2F, SPRR2G, SPTA1, SPTLC1, SRF, SRPX2, SRRM3, SRSF11, SRSF9, SSBP1, SSNA1, SSU72L3, ST3GAL5, ST6GALNAC4, ST6GALNAC6, STAB1, STAM, STARD3, STEAP1B, STIMATE-MUSTN1, STK31, STK35, STK36, STMN3, STON2, STPG1, STRADA, STRN4, STS, STUM, STX12, STX18, STXBP2, STXBP5L, STXBP6, SUGP1, SULT1A1, SULT1A3, SULT2A1, SUMO1, SUPT20H, SUPT4H1, SUSD4, SWSAP1, SYCP2, SYNDIG1L, SYNE2, SYNGR1, SYNGR3, SYNJ2, SYNJ2BP, SYNPO, SYSRN, SYT5, SYT8, SYTL1, TAAR1, TAAR5, TAAR6, TACC3, TACSTD2, TAF1, TAF11, TAF7L, TAF9, TAF9B, TAOK3, TAPBP, TAPBPL, TARBP2, TARS3, TAS2R4, TAS2R50, TASL, TATDN2, TBC1D23, TBC1D28, TBL2, TBPL2, TBXAS1, TCEA2, TCEAL5, TCF25, TCF3, TCF7, TCF7L2, TCHH, TCHHL1, TEAD1, TECRL, TECTB, TEDC2, TEKT2, TENT4B, TENT5C, TEP1, TERB2, TERF2IP, TEX13C, TEX51, TFCP2L1, TGFB1, TGFBR1, TGFBR3, TGIF2-RAB5IF, TGM2, TGM3, TGM5, THAP8, THAP9, THNSL1, THRB, TICRR, TIE1, TIGAR, TIMM23B, TIMP1, TIMP2, TKTL2, TLE4, TLL2, TLNRD1, TLR5, TLX2, TM4SF1, TM4SF20, TM6SF1, TM7SF2, TM9SF1, TMBIM1, TMCO5A, TMED2, TMED6, TMED7-TICAM2, TMEM107, TMEM11, TMEM115, TMEM132E, TMEM14A, TMEM150A, TMEM151A, TMEM154, TMEM158, TMEM161B, TMEM165, TMEM168, TMEM17, TMEM176A, TMEM176B, TMEM178B, TMEM182, TMEM184A, TMEM184C, TMEM208, TMEM230, TMEM232, TMEM233, TMEM238, TMEM240, TMEM244, TMEM256, TMEM258, TMEM266, TMEM278, TMEM44, TMEM65, TMEM68, TMEM80, TMEM86B, TMEM87A, TMPPE, TMPRSS2, TMPRSS5, TMT1B, TMX1, TNFRSF10D, TNFRSF11A, TNFSF13, TNFSF4, TNR, TNS4, TOMM40, TOMM5, TOP1, TOR1AIP1, TOR1B, TOR4A, TOX2, TP53INP2, TPCN1, TPGS1, TPRN, TRA2B, TRABD2A, TRAF3, TRAF5, TRAF7, TRAPPC10, TRAPPC2L, TRAPPC3, TRAPPC4, TRDMT1, TRIM11, TRIM22, TRIM31, TRIM47, TRIM64B, TRIM77, TRIP11, TRIP4, TRMT9B, TRPC4AP, TRPM6, TRPT1, TRPV3, TSPAN10, TSPAN14, TSPO, TSPY1, TSPYL1, TSPYL2, TSR3, TSSK1B, TTC32, TTC33, TTF2, TTI1, TTLL10, TTLL2, TTLL9, TTR, TUBA8, TUBB2A, TUBB6, TUBGCP3, TXNDC5, TXNRD2, TYK2, TYW2, UBA3, UBB, UBE2B, UBE2H, UBE2S, UBE2W, UBE2Z, UBE4A, UBQLN2, UBR1, UBR3, UBXN2B, UCK2, UCN2, UCN3, UEVLD, UGGT1, UGT1A6, UGT2B11, UMAD1, UNC13C, UNC5C, UNC80, UNC93A, UQCC6, USB1, USH2A, USP1, USP17L10, USP17L12, USP17L22, USP17L24, USP30, USP36, USP37, USP38, USP42, USP51, USP6NL, USP7, UTP23, VANGL1, VARS1, VCX3B, VCY, VEGFC, VGLL1, VIM, VKORC1, VPS13D, VPS29, VPS36, VPS37B, VRK3, VSTM1, VSX2, VTCN1, VWA8, VWC2L, VWCE, WASHC1, WBP4, WDPCP, WDR13, WDR3, WDR35, WDR6, WDR73, WDR83OS, WFIKKN1, WIPF2, WNK4, WNT11, WNT2B, XIAP, XKR5, XKR9, XKRX, XPO1, XRCC3, XRN1, XYLT2, YAE1, YAF2, YBEY, YES1, YIPF2, YKT6, ZBTB32, ZBTB34, ZBTB48, ZBTB6, ZBTB8A, ZBTB9, ZC3H10, ZC3H11A, ZC3H12A, ZC3H12B, ZCCHC9, ZCWPW2, ZDHHC6, ZEB1, ZER1, ZFHX2, ZFP57, ZFP91, ZFX, ZFYVE19, ZHX1, ZIC3, ZKSCAN2, ZMYM3, ZNF106, ZNF133, ZNF146, ZNF154, ZNF251, ZNF317, ZNF319, ZNF322, ZNF331, ZNF333, ZNF358, ZNF366, ZNF396, ZNF418, ZNF438, ZNF507, ZNF526, ZNF541, ZNF579, ZNF592, ZNF598, ZNF641, ZNF652, ZNF662, ZNF696, ZNF70, ZNF705D, ZNF717, ZNF76, ZNF774, ZNF79, ZNF821, ZNF839, ZNF846, ZNFX1, ZNG1B, ZNG1E, ZNHIT2, ZP1, ZP3, ZRANB2, ZSCAN20, ZSCAN29, ZSWIM2, ZSWIM5
